Paper: PMC8833245
Source: Rummagene, which extracts columns of genes from supplementary tables. Genes are given as human symbols even where the study used another organism, and not in the table's order.

Column: fcab309.nxml--Unnamed_0
Caption: to mice, which received mock transduced CAR T cells (Fig. 1H and I and **Table 1**)  Serum cytokine levels in non-tumour-bearing mice after CAR T-cell treatmentMedian (pg/ml)CXCL1IFN-γIL-1βIL-2IL-4IL-5IL-6IL-10IL-12p70TNF
Genes (7): CXCL1, IL10, IL2, IL4, IL5, IL6, TNF
